Paper: PMC8388166
Gene lists read by software from the paper's tables and supplementary files (Rummagene). Names were converted to human gene symbols, whatever the organism studied; row order is not kept.

Column: CNR2-4-e1362.nxml--Unnamed_0
Genes (11): ANPEP CD14 CD2 CD33 CD34 CD5 CD7 FCGR1A FUT4 KIT NCAM1
